Paper: PMC10244432
Source: Rummagene, which extracts columns of genes from supplementary tables. Genes are given as human symbols even where the study used another organism, and not in the table's order.

Column: 41419_2023_Article_5877.pdf-16-Unnamed_3
Genes (5): GAPDH KLF4 RPL10 UFL1 UFM1
